Source: Rummagene, which extracts columns of genes from supplementary tables. Genes are given as human symbols even where the study used another organism, and not in the table's order.

Genes (5): ALKBH5 HNRNPA2B1 HNRNPC METTL3 NKAP
Column: 41419_2021_Article_3868.nxml--m6A_Regulator
Caption: play an important role in cancer progression by acting as targets for miRNAs (Table **2**)  MiRNAs regulate m6A key proteins in different cancersMETTL3FTOYTHDF1YTHDF2HNRNPC

Genes (5): FTO HNRNPC METTL3 YTHDF1 YTHDF2
Column: 41419_2021_Article_3868.nxml--mRNAs
Caption: play an important role in cancer progression by acting as targets for miRNAs (Table **2**)  MiRNAs regulate m6A key proteins in different cancersMETTL3FTOYTHDF1YTHDF2HNRNPC

Paper: PMC8190295
